Paper: PMC12705663
Gene lists read by software from the paper's tables and supplementary files (Rummagene). Names were converted to human gene symbols, whatever the organism studied; row order is not kept.

Column: 44318_2025_600_MOESM1_ESM.pdf-4-Primer
Genes (8): FN1, GLI2, HIF1A, NRP1, SEMA3E, SOX9, THBS1, WNT5A

Column: 44318_2025_600_MOESM3_ESM.xlsx-BioID-MS-PreyGene
Genes (577): ABI1, ABLIM1, ABR, ACBD3, ACOT1, ACSL3, ADCY9, ADD1, ADD2, ADD3, ADGRL2, AFDN, AGFG1, AHCYL1, AHCYL2, AHNAK2, AKAP11, AKAP12, AKAP5, ALDH3A2, ANK2, ANK3, ANKFY1, ANKLE2, ANKRD26, ANKRD50, ANKS1A, ANXA2, AP1B1, AP3B1, AP3D1, AP4E1, APBB1, APBB2, APC, APP, ARAP2, ARC, ARCN1, ARF1, ARFGAP1, ARFGAP2, ARFGAP3, ARFGEF1, ARFGEF2, ARFIP1, ARHGAP1, ARHGAP12, ARHGAP21, ARHGEF10, ARL13B, ARPIN-AP3S2, ATG2B, ATP1A1, ATP2B1, ATP2B4, ATP6V1B2, ATP7A, BAIAP2, BAIAP2L1, BASP1, BCAP31, BLTP3B, BMP2K, BUB1B, C1orf198, C2CD5, CALD1, CAMLG, CAMSAP1, CANX, CARMIL1, CASK, CASKIN2, CAV1, CBARP, CBL, CC2D1A, CCDC43, CCDC47, CCDC85C, CCDC88A, CCNB1, CCNB2, CDC37, CDC42BPA, CDC42BPB, CDC42EP1, CDCA3, CDK16, CDK5RAP3, CDKAL1, CEP170, CEP55, CEP89, CHMP2B, CHMP4B, CHMP5, CHMP7, CIP2A, CKAP4, CKAP5, CLCC1, CLINT1, CLMN, CLTC, CNN3, CNNM3, CNOT12, COBLL1, COPA, COPB1, COPG2, CPD, CPNE8, CPSF3, CRK, CSK, CTNNA1, CTNNAL1, CTNND1, CTTN, CXADR, DBN1, DBNL, DDRGK1, DDX3X, DENND4C, DENND5B, DEPDC1B, DIAPH3, DIP2A, DIP2B, DLG1, DLG5, DLGAP5, DNAJC13, DNMBP, DOCK7, DOCK9, DOP1B, DPYSL2, DPYSL3, DPYSL4, DSC2, DSG2, DST, DTNA, DTNB, DVL1, DVL3, DYNC1H1, DZIP1, ECD, EFHD2, EFNB1, EFR3A, EFR3B, EGFR, EHBP1, EIF3G, EIF4B, EIF4G2, EIF4H, EIF5, ELP4, EMD, ENAH, ENO1, EPB41, EPB41L1, EPB41L2, EPB41L3, EPB41L5, EPHA2, EPN2, EPS15, EPS15L1, EPS8, ERBB2, ERC1, ESYT1, ESYT2, EXOC3, EXOC4, EZR, FAF2, FAM114A2, FAM135A, FAM171A1, FAM171A2, FAM171B, FAM91A1, FARP1, FCHO2, FERMT2, FGFR2, FGFR3, FHL1, FKBP8, FLOT2, FMNL2, FNBP1, FNDC3A, FRMPD4, FRS2, GAB1, GAK, GAPVD1, GGA1, GGA2, GGA3, GOLGA2, GOLGA3, GOLGA5, GOLGB1, GOPC, GORASP2, GPATCH1, GPRIN1, GPRIN3, GRIP1, GRIPAP1, HAUS6, HBS1L, HDLBP, HEATR5A, HGS, HLA-A, HSPA1B, HSPA5, HSPH1, HYCC1, IFIT5, IFNGR1, IGF2R, ILDR2, INF2, INPP5F, IQGAP1, IQGAP2, IRAK1, IRS2, IRS4, ITGB1, ITPRID2, ITSN1, JPH1, JUP, KANK2, KCNB2, KCNQ5, KEAP1, KIAA1217, KIDINS220, KIF11, KIF16B, KIF5B, KIRREL1, KLC1, KLC2, KTN1, LASP1, LBR, LCP1, LEMD3, LLGL1, LMTK2, LNPEP, LRBA, LRP8, LRRC1, LRRC59, LSG1, LSR, LYPLA2, MACF1, MACO1, MAP4K4, MAP4K5, MAP7D3, MARCKS, MARCKSL1, MARK2, MARK3, MARVELD2, MB21D2, MIA3, MICAL3, MICALL1, MON2, MPP7, MRE11, MTDH, MTMR1, MTMR6, MXRA7, MYO1B, MYO1D, MYO5A, MYO6, NAP1L1, NBEA, NCK1, NDC1, NDRG1, NEBL, NECTIN2, NEO1, NF2, NHSL3, NIBAN1, NIBAN2, NISCH, NOS1AP, NOTCH2, NSDHL, NUDC, NUMB, NUMBL, NUP133, NUP155, NUP98, OCLN, OCRL, OSBPL11, OSBPL8, PABPC1, PACSIN2, PAK2, PAK4, PALD1, PALM, PALM2AKAP2, PARD3, PCDH7, PDAP1, PDCD5, PDCL, PDE8A, PDLIM1, PDLIM5, PDXDC1, PDZD8, PEAK1, PFKP, PFN1, PGRMC2, PHACTR4, PHLDB2, PHLDB3, PI4KA, PICALM, PIK3R2, PKMYT1, PKN2, PKP2, PKP4, PLCG1, PLCH1, PLEKHA1, PLEKHA5, PLEKHA7, PLIN3, PLK1, PPFIA1, PPFIBP1, PPP1R13B, PPP1R37, PPP1R9A, PPP2R5D, PRPF8, PRR5, PSD3, PSMC2, PTK7, PTPN1, PTPN11, PTPN12, PTPN13, PTPN14, PTPN23, PTPRG, PXN, RAB11FIP1, RAB11FIP2, RAB11FIP5, RAB3GAP1, RAB3GAP2, RABEP1, RABGEF1, RABL3, RABL6, RAI14, RALGAPA1, RANBP2, RANBP3, RANGAP1, RAPGEF6, RAPH1, RASA3, RASAL2, RASSF8, RDX, RELCH, RELL1, REPS1, RICTOR, RINT1, ROBO1, ROR2, RPAP3, RPS6KA1, RPS6KA3, RPS6KA6, RRBP1, RTN4, SACK1B, SCAMP1, SCFD1, SCRIB, SCYL2, SCYL3, SEC16A, SEC22B, SEC23IP, SEC24A, SEC24B, SEC31A, SEC63, SEMA4C, SH2B2, SH3D19, SH3GL1, SHC1, SKA3, SLC12A2, SLC12A7, SLC16A1, SLC19A1, SLC1A5, SLC30A1, SLC30A6, SLC38A1, SLC38A2, SLC39A10, SLC3A2, SLC4A7, SLC6A15, SLC6A8, SLK, SMAP1, SMAP2, SMCR8, SMPD4, SNAP23, SNAP29, SNAP47, SND1, SNX1, SNX2, SNX29, SNX3, SNX5, SNX6, SNX9, SPAG9, SPART, SPC24, SPTAN1, SPTBN1, SRGAP2, SRP54, SRP68, SRP72, SRPRA, STAM, STAM2, STAT1, STAT3, STBD1, STEAP3, STIM1, STK38, STMN1, STON2, STX12, STX5, STX6, STX7, STXBP3, SUGT1, SYAP1, SYNJ1, SYNRG, TACC1, TANC1, TBC1D10B, TBC1D15, TBC1D22B, TBC1D8, TBCB, TES, TEX264, TFRC, TIAM1, TIPRL, TJP1, TJP2, TLN1, TMEM214, TMEM51, TMOD3, TMPO, TMX1, TMX4, TNIK, TOR1AIP1, TP53BP2, TPD52L2, TRAPPC8, TRIM13, TRIM9, TRIO, TRIP11, TSC1, TTC1, TTC28, TTF2, TTK, TULP3, UACA, UBB, UBE2J1, UBE2M, UBE2O, UBIAD1, UBXN4, UFL1, UNC13B, UNC45A, UNC5B, USO1, USP14, USP15, USP6NL, UTRN, VAMP3, VANGL1, VANGL2, VAPA, VAPB, VCL, VCPIP1, VEZT, VMA12, VPS45, VPS50, VPS51, VPS53, VPS8, VRK2, WARS1, WASF2, WDR44, WIPI2, XIAP, XRN1, YES1, YKT6, YTHDC2, ZC3HAV1, ZDBF2, ZDHHC5, ZFYVE16, ZFYVE9, ZYX

Column: 44318_2025_600_MOESM3_ESM.xlsx-Clusters_2-5-6-MYO5A
Genes (63): APBB2, APP, ARFIP1, CALD1, CCDC43, CDC37, CHMP5, CIP2A, CLCC1, CNN3, CTTN, DBNL, DPYSL4, DTNA, DYNC1H1, EFHD2, EIF5, FAM114A2, FGFR3, GPATCH1, HBS1L, HYCC1, IFNGR1, ITPRID2, KCNQ5, KIAA1217, KLC2, LASP1, MXRA7, NEO1, NSDHL, NUP133, NUP98, PABPC1, PDCL, PKMYT1, PLIN3, PXN, RAB3GAP1, SEC31A, SEC63, SEMA4C, SHC1, SKA3, SLK, SPC24, SRP72, STBD1, STON2, TES, TJP2, TMEM214, TMPO, TMX4, TRAPPC8, TSC1, TTC1, USP14, VCL, VMA12, WARS1, XIAP, ZDBF2

Column: 44318_2025_600_MOESM3_ESM.xlsx-Cluster_11-Preys_identified_in_Cluster_11
Genes (32): AP3B1, ARHGAP1, ARHGEF10, BMP2K, CC2D1A, CCNB1, EPN2, FAM91A1, GAK, GAPVD1, GGA1, GGA3, LRP8, OSBPL11, PLCG1, PLK1, PTPN23, RELCH, SMCR8, SNX29, SPAG9, STAT1, STAT3, STX12, SYNJ1, SYNRG, TACC1, TJP1, TTF2, VPS45, VPS53, VPS8

Column: 44318_2025_600_MOESM3_ESM.xlsx-Cluster_14-Preys_identified_in_Cluster_14
Genes (40): AHCYL2, ANK2, ANKRD50, ARHGAP12, ATP2B4, ATP7A, C2CD5, CASKIN2, CDC42BPB, COBLL1, DIP2B, DOCK9, ERBB2, FNBP1, FRMPD4, GOPC, GRIP1, IQGAP1, IQGAP2, MARCKSL1, MARVELD2, NEBL, NIBAN1, NISCH, PDE8A, PHLDB3, PIK3R2, PPP1R13B, PPP1R9A, PRR5, PTK7, RASA3, RELL1, SLC12A7, SLC16A1, STXBP3, TBC1D10B, TMOD3, TRIM9, UACA

Column: 44318_2025_600_MOESM3_ESM.xlsx-Clusters_14-15-Preys_identified_in_the_Clusters_14-15
Genes (62): ADCY9, ADD2, ADGRL2, AHCYL2, ANK2, ANKRD50, ARHGAP12, ATP2B4, ATP7A, C2CD5, CANX, CARMIL1, CASKIN2, CAV1, CDC42BPB, CLINT1, CNNM3, CNOT12, COBLL1, CPD, DBN1, DIP2B, DOCK9, EFNB1, ERBB2, FNBP1, FRMPD4, GOPC, GPRIN3, GRIP1, IQGAP1, IQGAP2, KIRREL1, LRRC1, MACF1, MARCKSL1, MARVELD2, NEBL, NF2, NIBAN1, NISCH, PAK2, PCDH7, PDE8A, PHLDB3, PIK3R2, PPP1R13B, PPP1R9A, PRR5, PTK7, RASA3, RELL1, SLC12A7, SLC16A1, SPTBN1, STXBP3, TBC1D10B, TMEM51, TMOD3, TRIM9, UACA, UNC13B

Column: 44318_2025_600_MOESM4_ESM.xlsx-R661P_1_vs_Parental_UP-Gene_Symbol
Genes (569): AAMDC, ABAT, ABCD4, ACBD7, ACOT1, ACOT2, ACVR1C, ACVR2B, ACYP1, ADAMTS17, ADAMTS3, ADAMTS6, ADCK1, ADCY7, ADRB2, AGPAT5, AHRR, AHSA1, AK9, AKAP17A, ALDH6A1, ALKBH1, ANGEL1, ANKRD1, ANKRD20A1, ANKRD33B, ANKRD6, AP1M2, APOLD1, AREL1, ARG2, ARHGAP42, ARHGEF10, ARHGEF4, ARL17A, ARL5B, ARRB1, ARRDC3, ASAH1, ATF7IP, ATF7IP2, ATP6V1B2, ATP8A1, ATRNL1, B3GAT2, B4GALT6, BBOF1, BCL11B, BEND7, BEST3, BIN3, BIRC3, BMP1, BMP2, BMP6, BORCS5, BRME1, BSN, C12orf57, C1QTNF2, C2CD4C, C3orf18, C8orf48, C8orf58, CAB39L, CACNA1H, CACNB4, CALD1, CALHM5, CAMK1D, CCAR2, CCDC148, CCDC169, CCDC25, CCDC80, CCDC92B, CCN2, CCNA1, CD163L1, CD70, CD83, CD9, CDCA2, CDIP1, CDK17, CECR2, CELSR3, CHMP4C, CHMP7, CHRD, CIPC, CLDN23, CLEC2D, CLGN, CLN8, CLU, CNKSR2, CNOT7, CNTLN, CNTN1, COLGALT2, COQ6, CPQ, CREBZF, CSF2RA, CTHRC1, CTSC, CTSV, CYLD, DCAF4, DCLRE1C, DCTN6, DDR2, DDX47, DEAF1, DEPTOR, DGAT2, DHRSX, DLC1, DLG2, DLST, DMTN, DNAJB4, DNAL1, DOCK4, DOCK5, DST, DUSP16, DUSP22, DUSP4, DYRK4, E2F5, EFR3B, EGR1, EIF2B2, ELAVL2, ELP3, ENAM, ENHO, ENOX1, ENTPD4, ENTPD5, EPG5, EPHA6, ERBB3, ERBIN, ERCC2, ERCC6, ERG28, ERH, ERI1, ERVMER34-1, ESCO2, ESM1, ESPNL, EXTL3, EYA2, FAM107B, FAM110B, FAM161B, FAM167A, FAM171A1, FAM50B, FAM86B1, FBLN5, FBN2, FBXL13, FBXO16, FBXO25, FCF1, FDFT1, FERRY3, FEZ2, FGF5, FHIP2B, FLI1, FLVCR2, FN1, FOS, FOXC2, FOXL1, FRMPD3, FZD3, GAB3, GABARAPL1, GALNT16, GAS2L3, GATA3, GATA4, GEM, GFI1, GHR, GJC1, GPATCH2L, GPRASP1, GPRC5A, GPRC5C, GREB1L, GRIP1, GSR, GSTZ1, GTF2E2, H1-2, H2AC18, H2AC6, H2BC11, H2BC4, H2BC8, H4C14, H4C8, HACD1, HDAC9, HEY1, HLA-DRB1, HMBOX1, HNF4G, HRK, HSPA14, HTR4, IFI16, IFT43, IGFBP3, IGFBP4, IKZF2, IL18R1, IL1A, IL1R1, IL32, IL6ST, INSYN1, INSYN2B, INTS10, INTS9, IRF2BPL, IRF7, IRS4, ISCA2, ITGA7, JAM2, JPH1, JPH3, KBTBD11, KCNB1, KCNC1, KCNH5, KCNQ5, KCTD9, KHDRBS3, KIF13B, KIF5C, KIRREL2, KLF10, KLF5, KMT2D, KRT34, KRT8, KRTAP2-3, LAMA1, LAMC3, LAMP3, LARGE1, LEPROTL1, LHX2, LIMCH1, LIN52, LMO2, LOC122539214, LONRF1, LRATD2, LRP6, LRRC2, LRRC37A3, LRRC4C, LRRK1, LTBP1, LZTS1, MAK16, MAN1A1, MAN1C1, MAOA, MARCHF1, MARK1, MAST4, MATN2, MCPH1, MDFIC, MEGF8, MET, METAP1D, MFGE8, MFHAS1, MICU3, MIDEAS, MINDY3, MLH3, MME, MMP16, MSANTD7, MSRA, MTMR7, MTMR9, MTUS1, MYO1D, MYO5B, MYOM2, MYRIP, NATD1, NAV2, NCAPD2, NEIL2, NEK10, NEK9, NELL2, NEXMIF, NFE2L3, NFIB, NFKBIE, NKD1, NKD2, NKX2-1, NLN, NLRP11, NMNAT3, NMT2, NPC2, NRIP1, NTN4, NXN, OGFRL1, OLFM2, ONECUT1, OPTN, OR4F17, OR4F5, OSCAR, OSR2, OTUD6B, OTULINL, OXTR, P2RY1, PAG1, PALS1, PARP11, PARP3, PBK, PCDH19, PCDHB9, PCDHGA7, PCDHGB2, PCM1, PDGFRL, PDK4, PDLIM2, PDX1, PER3, PGF, PHC1, PINX1, PKDCC, PLBD1, PLCB1, PLCD1, PLCL2, PLEKHB1, PLEKHG4, PNMA1, POFUT3, POLR3D, POMT2, PPARG, PPP1R16B, PPP1R1C, PPP2CB, PPP2R2A, PPP3CC, PRKX, PROS1, PRPF18, PRR36, PRTG, PSD3, PTER, PTGER4, PTGR2, PTMS, R3HCC1, RAD21L1, RAD51AP1, RAPGEF3, RASD2, RCN3, REEP4, REPS2, RGPD1, RGS16, RHEBL1, RIMS2, RIOX1, RNF144B, RNF157, RNF169, ROBO1, RSU1, RTN1, SAMD15, SARAF, SCHIP1, SCN5A, SCNN1D, SDC2, SEC61A2, SEL1L3, SEMA3E, SEMA6A, SERPINB2, SERPINB7, SERPINB9, SERPINE2, SERPINI1, SEZ6L2, SFMBT2, SGTB, SH2D4A, SH3GL3, SHANK1, SHANK2, SLC22A23, SLC24A1, SLC25A37, SLC27A6, SLC39A14, SLC43A3, SLC7A2, SLCO5A1, SLIRP, SMAD9, SMIM10L1, SNAI1, SNW1, SORBS3, SORL1, SP6, SPTLC2, SSPN, SSR3, ST6GALNAC3, STAM, STARD13, STON1, STX11, STXBP6, SUN3, SUSD4, SUV39H2, SYCP2L, TCF7, TDRP, TEAD4, TENT5C, TEX15, TGFB3, TGFBI, THAP12, THAP2, THRB, TMED10, TMED8, TMEM108, TMEM178B, TMEM45A, TMEM74, TMTC2, TNFRSF10A, TNFRSF10B, TNFRSF10D, TNKS, TNS1, TP53INP1, TPK1, TRAF1, TRDMT1, TRPC4, TSPAN12, TSPAN18, TSPAN9, TTC14, TTC21A, TTI2, TTLL5, TUBB6, TULP3, TUSC3, TXNDC16, TXNRD1, UBR4, UBXN8, ULK2, USP4, VASH1, VEPH1, VIPAS39, VPS13B, VPS37A, VSTM1, WNT2B, WNT3, WNT5B, WRN, WSCD1, XPO7, YBX3, YLPM1, ZBTB10, ZBTB20, ZC2HC1C, ZC3H12B, ZDHHC2, ZFHX2, ZFHX4, ZFP69B, ZFP82, ZFYVE1, ZFYVE26, ZMAT1, ZMYND11, ZNF10, ZNF121, ZNF140, ZNF20, ZNF260, ZNF268, ZNF28, ZNF283, ZNF331, ZNF354A, ZNF384, ZNF395, ZNF404, ZNF410, ZNF415, ZNF426, ZNF438, ZNF439, ZNF445, ZNF473, ZNF486, ZNF514, ZNF519, ZNF525, ZNF527, ZNF546, ZNF561, ZNF562, ZNF565, ZNF566, ZNF577, ZNF583, ZNF596, ZNF616, ZNF621, ZNF649, ZNF699, ZNF704, ZNF717, ZNF780B, ZNF841, ZNF844, ZNF850, ZNF879

Column: 44318_2025_600_MOESM4_ESM.xlsx-R661P_1_vs_Parental_DOWN-Gene_Symbol
Genes (767): AADAC, ABCA7, ABCC2, ABCC3, ACOX2, ACTA2, ADAMTS12, ADAMTS16, ADGRL2, ADI1, ADIPOR1, ADSS1, AGAP5, AGPAT4, AIFM1, AJAP1, AKT1, ALDH1A3, ALDH1L2, ALDH2, ALDH3B1, ALDOC, ALPK2, AMIGO2, ANGEL2, ANGPTL4, ANKEF1, ANKRD29, ANKRD37, ANKRD9, ANKZF1, ANOS1, ANPEP, ANXA10, AP4S1, APLN, ARHGEF37, ARHGEF40, ARID5B, ARL3, ARL4C, ARL8A, ARNT2, ARPC4-TTLL3, ARSJ, ARV1, ASPH, ATG2B, ATP2B4, ATP5MC1, ATP5MJ, ATXN1, ATXN3, AVPI1, B3GAT3, B3GNT9, B9D1, BAG5, BCAP31, BCL11A, BCORL1, BDH1, BEGAIN, BEST1, BFSP1, BHLHE40, BHLHE41, BICC1, BIK, BNIP3, BORCS7, BRF1, BTBD6, BTD, BTG2, BTN3A2, BTN3A3, C11orf71, C19orf33, C1GALT1C1, C1QTNF1, C1orf35, C1orf53, C1orf74, C2orf15, CACNA2D2, CALM1, CAMK2N2, CAMSAP2, CAPN2, CAPZA2, CARD6, CARS2, CASP1, CAV1, CBR3, CBR4, CBS, CCBE1, CCDC163, CCDC180, CCDC191, CCDC57, CCDC61, CCDC78, CCDC85C, CCDC87, CCDC88C, CCL28, CCN3, CCND1, CCNK, CCNQ, CD24, CD44, CD46, CD68, CD99L2, CDC42BPB, CDC42EP3, CDCA4, CDH4, CDIN1, CDK15, CEMIP, CEP128, CEP170B, CETN2, CFAP119, CFAP251, CFAP300, CFD, CHCHD10, CHD5, CHUK, CINP, CIRBP, CKB, CLBA1, CLEC2B, CLMP, CNTF, COL13A1, COL16A1, COL17A1, COL27A1, COL4A6, COMTD1, COQ10A, CORO6, CORO7, COX15, COXFA4L3, CPEB2, CPSF2, CRABP2, CRIP2, CRYL1, CSAG1, CSF1, CSGALNACT1, CUEDC2, CUL4B, CUTC, CXADR, CXCL1, CXCL8, CYB5R1, CYP1A1, CYP27B1, CYP27C1, CYS1, DBP, DCBLD2, DDIT4, DDT, DDX1, DDX24, DDX59, DEF6, DENND2B, DET1, DGLUCY, DHRS1, DHRS2, DHRS3, DHX32, DICER1, DKK1, DKK3, DLGAP2, DLK2, DMBT1, DMD, DNAH1, DNER, DNM1, DSTYK, DTL, DUS4L-BCAP29, DXO, DYRK3, ECH1, EDARADD, EFCAB11, EFNB2, EIF2D, EIPR1, ELAPOR1, ELF4, ELFN2, ELK4, EML1, EML5, ENOSF1, ENOX2, EOLA1, EOLA2, EPGN, EPRS1, ESYT3, ETHE1, EVI2B, EVL, EXOSC1, F3, FAM131A, FAM20C, FAM229A, FAM24B, FANCF, FBXL15, FBXO32, FBXO4, FGFBP3, FHDC1, FHIP1A, FHOD3, FKRP, FLOT2, FLVCR1, FMN1, FMR1, FNDC5, FOSB, FSCN1, FST, FXYD5, FZD2, FZD8, G0S2, GALC, GALK1, GAP43, GATD3, GDF15, GEN1, GFOD1, GJA3, GLI2, GLIS3, GLRX2, GLRX5, GLT8D2, GLUD2, GNB1L, GNG11, GOLGA5, GON7, GPR85, GPX1, GSKIP, GSTA4, GSTO2, GSTT2B, HAUS7, HCFC1R1, HES7, HEXIM2, HFE, HHAT, HIF1A, HMGA2, HMGB3, HOXB9, HOXC4, HOXC6, HPCAL1, HPRT1, HPS1, HPS6, HSD3B7, HSP90AA1, HTATSF1, HYI, HYKK, IARS2, ICAM5, IDH3G, IDS, IER3, IER5, IER5L, IFI27L1, IFI27L2, IFI44, IFIT1, IFT140, IGFBP6, IGFLR1, IGFN1, IKBKE, IL11, IL1B, IL24, IL6, INF2, INHBA, INTS6L, INTS7, IPO9, IQCE, IRAK1, IRF3, IRF6, ITGA3, ITGB1BP1, ITGB4, ITPK1, ITPR3, JAG1, JAG2, JAKMIP3, KCNK13, KCNMA1, KCNN4, KCNS3, KCTD3, KDM5B, KIAA1217, KIAA1614, KIF14, KIF1A, KIF26B, KIFC2, KLC1, KLC3, KLHL12, KLHL22, KPTN, KRABD2, KRT80, KYAT1, L1CAM, LAMA3, LAMB3, LAMC2, LAMTOR4, LBHD1, LDOC1, LENG9, LGALS1, LGR4, LHPP, LHX4, LMTK1, LMTK3, LPIN1, LRP8, LRRC27, LTBP2, LURAP1L, LYPLAL1, LYSET, LZTS2, MAGEA12, MAMLD1, MAP10, MAP2K6, MAP7, MAP7D3, MAPK8IP2, MAPKAPK2, MARK3, MATK, MBP, MC1R, MCTS1, MECP2, MED11, MELTF, MICAL2, MICALL2, MIDN, MLKL, MLLT11, MLPH, MMACHC, MMP17, MMP24OS, MNMIP1, MOAP1, MOCOS, MOSPD1, MPG, MPI, MR1, MROH1, MROH6, MRPL43, MRPL55, MRPS34, MSI1, MSMO1, MT-CO1, MTA1, MTARC2, MTG1, MTM1, MUC20, MYEOV, MYH3, NAA10, NAGS, NAP1L3, NAPRT, NBAS, NDUFA1, NDUFB1, NENF, NEUROG2, NFATC2, NHLRC1, NHS, NIBAN1, NIBAN2, NIPAL3, NKAP, NKRF, NLRC5, NME3, NPAS2, NPC1, NPDC1, NPEPL1, NPR1, NPR2, NPTX1, NQO1, NR5A2, NRARP, NRDE2, NRM, NRP1, NRP2, NSDHL, NSL1, NTHL1, NUAK2, NUCKS1, NUDT14, NUDT8, NYAP1, OBSCN, OBSL1, OCEL1, OCRL, OSBPL5, OTUB2, PACC1, PACS2, PAK3, PAN2, PAOX, PAPOLA, PARD6A, PAX2, PBX1, PC, PCBP3, PCDHGC3, PDCD1LG2, PDE4D, PDGFA, PDGFB, PEX39, PFKL, PGAM1, PGPEP1, PID1, PIGZ, PIK3C2B, PITPNC1, PITPNM3, PLAC1, PLAG1, PLAT, PLAU, PLAUR, PLEK2, PLEKHJ1, PLEKHN1, PLK2, PLPP3, PLXNB3, POLL, POPDC3, PPFIA4, PPP1R13B, PPP1R15B, PPP1R35, PPP2R5C, PPP4R3A, PRAG1, PRICKLE3, PRIMA1, PRKAR1B, PRR3, PRRT2, PRSS23, PSG5, PSMB9, PSMC1, PSMD5, PTCH1, PTGFRN, PTGS2, PTX3, PYCR2, RAB26, RAB27B, RAB29, RAB3A, RAB3GAP2, RABEP2, RABIF, RALGPS2, RAP2C, RASGRF1, RASSF5, RBBP5, RBM20, RBM43, RBMX2, RCOR3, RGL3, RIMBP3B, RIN3, RIPOR2, RNASEL, RNF113A, RNPEP, RPL39, RPP25L, RPS6KA2, RPS6KC1, RRP15, RTKN2, RTL6, RTL8A, RTL8B, RTL8C, RUNX2, S100A10, SAGE1, SCART1, SCD, SCO2, SEC31B, SEL1L, SEMA3A, SEPTIN6, SERINC2, SETD3, SFR1, SFXN2, SFXN5, SH3TC2, SHC2, SHC3, SHFL, SHISA2, SHISAL1, SHTN1, SIRPB1, SIVA1, SLC13A3, SLC16A13, SLC16A2, SLC1A3, SLC22A4, SLC25A14, SLC25A29, SLC25A4, SLC27A1, SLC2A1, SLC2A11, SLC33A2, SLC35B2, SLC40A1, SLC41A1, SLC45A3, SLC4A4, SLC67A1, SLC68A1, SLC6A8, SLC6A9, SLC75A1, SLC7A5, SLC8A1, SLC9A6, SLCO3A1, SLF2, SLFN13, SLFN5, SLITRK4, SLX1A, SLX1B, SLX4IP, SMAD3, SMAD6, SMARCA1, SMC6, SMIM10, SMIM10L2B, SMYD2, SMYD3, SNAI2, SOX4, SOX9, SP140, SPACA6, SPATA2L, SPATA7, SPIRE2, SPOCD1, SPPL2B, SPRYD4, SRCIN1, SRD5A1, SSR4, ST3GAL1, STC1, STC2, STX10, SYNGR3, SYT3, SYTL3, TAPBPL, TATDN3, TBC1D12, TBX3, TDP1, TECPR2, TEDC1, TFAP2A, TFAP2C, TFPI, TGFA, THAP8, THBD, THBS1, THOC2, THOC6, THRA, THSD4, TIMM17A, TINAGL1, TIPE3, TLCD1, TLE3, TLR6, TM7SF2, TMCC2, TMEM107, TMEM158, TMEM160, TMEM171, TMEM175, TMEM18, TMEM183A, TMEM185A, TMEM223, TMEM255B, TMEM256, TMEM40, TMEM59L, TMEM9, TMSB4X, TMTC1, TNC, TNFAIP2, TNFRSF25, TNIK, TOMM7, TRAPPC12, TRDN, TRERF1, TRIB2, TRIM11, TRMT2A, TRMT61A, TRPC3, TSC22D1, TSEN15, TSPAN31, TSPAN5, TSPAN7, TST, TTC12, TTC13, TTC32, TTC7B, TTC8, TTYH3, TUBA1A, TUBA4A, TUBB3, TVP23C-CDRT4, TXK, TXNIP, TYSND1, UBA7, UBE2A, UBE2T, UBR7, UBTD1, UCHL5, UROS, UTP14A, UTP25, VRK1, WARS1, WBP1L, WDR20, WDR25, WDR90, WNT5A, WNT9A, XRCC3, YOD1, ZBED3, ZBED6, ZBTB33, ZBTB42, ZC3H11C, ZC3H14, ZFPM1, ZFYVE21, ZIC3, ZNF185, ZNF2, ZNF233, ZNF251, ZNF275, ZNF280C, ZNF365, ZNF449, ZNF467, ZNF469, ZNF554, ZNF558, ZNF703, ZNF75D, ZNF827, ZNF839, ZSCAN31

Column: 44318_2025_600_MOESM4_ESM.xlsx-R661P_2_vs_Parental_UP-Gene_Symbol
Genes (434): AAMDC, ACVR1C, ADAM9, ADAMTS10, ADAMTSL5, ADCY7, ADGRG6, ADGRL2, ADORA2B, ADPRHL1, ADSS1, ALDH3B1, ALPK1, AMDHD1, ANGPTL4, ANKRD11, ANKRD20A1, ANKRD33B, AP1M2, APLP2, AR, ARHGAP42, ARID5B, ARNT, ARSD, ARSJ, ATF3, ATP2B4, ATP8A1, ATP8B1, ATP9B, ATRNL1, ATXN1, B3GALT5, BCL11A, BICC1, BPHL, CA13, CACNA1H, CALD1, CALHM5, CAMK1D, CAPS2, CARD8, CAV1, CAV2, CCDC102B, CCDC92B, CD109, CD55, CD70, CD82, CDIP1, CDK10, CDK15, CDKN1A, CEP97, CFAP300, CFAP418, CFLAR, CGN, CHMP1A, CHRNB1, CHST15, CIBAR1, CILK1, CITED2, CNKSR2, CNTLN, CNTN1, COL18A1, COL4A5, COL8A1, COLGALT2, CPEB4, CPLX1, CPNE7, CPQ, CRYL1, CSAG3, CSF2RA, CSNK1D, CTHRC1, CTNNBIP1, CYP1B1, CYP27C1, DAB2, DBNDD1, DCAF6, DECR1, DEF8, DENND3, DGKH, DHCR24, DHCR7, DKK3, DNAJC6, DPP7, DRC4, DSG2, DST, DUSP16, DUSP8, DYNC1I1, DZIP3, EFNA5, EHBP1, EHD2, EML1, ENAH, ENAM, EPHA6, ERBB3, ERBIN, ERCC6, ERRFI1, ESAM, ESPNL, EVA1B, EZR, F2R, FAABTP, FAM110B, FAM227B, FAM50B, FANCA, FAT4, FBLN5, FDPS, FGD4, FGF1, FGF5, FHL2, FIGN, FLRT2, FMN2, FN1, GAB2, GABRD, GALNT12, GALNT2, GALNT7, GEM, GJC1, GLMP, GPAT3, GPC1, GPR158, GRAMD2B, GRIP1, HABP4, HAS3, HDAC9, HECW2, HERPUD1, HIPK3, HMGA2, HMGCS1, HMOX1, HNF4G, HPSE, HRK, HSD17B7, HSP90B1, HSPA2, HSPA4L, ICA1, IFITM2, IGFBP3, IKZF2, IL18R1, IL1R1, IL1RAP, IL31RA, INSIG1, IQGAP3, ITGA10, ITGAV, ITGB4, JAG2, JAM2, JUND, KATNAL1, KCNB1, KDM5B, KIF17, KIF1A, KITLG, KLF2, KLF5, L1CAM, LAMC1, LAMP3, LAT2, LDLR, LMNA, LRRC2, LRRC4C, LRRK1, LYST, MACF1, MAEA, MAGEA2, MAGEA2B, MAN1A1, MANEA, MAP1B, MARCHF1, MARCKS, MATN2, MC1R, MFGE8, MMP16, MOXD1, MPC2, MSRB2, MTMR11, MTSS1, MUC20, MYBL1, MYEF2, MYLIP, MYO10, MYRIP, NAP1L3, NCEH1, NEK10, NELL2, NEXMIF, NEXN, NFAT5, NFIB, NID1, NIPSNAP3A, NMRK1, NMT2, NNT, NOTCH2NLC, NPR1, NQO2, NT5C2, NTN4, NXN, OCLN, OLFML2B, OPHN1, OPTN, OR2W3, OSBPL1A, OSGEPL1, OSGIN2, OXTR, P3H2, P4HA3, PAG1, PAM, PARD3B, PBXIP1, PCDH10, PCDH9, PCDHB16, PCDHGA5, PCDHGA7, PDIA5, PDLIM1, PDP1, PHTF2, PICALM, PIGN, PIK3R3, PIP4P2, PLA2G4A, PLAT, PLCB1, PLCB4, PLCD1, PLD1, PLEKHA2, PLEKHB1, PLEKHF2, PNPLA6, POU3F3, PPARG, PPM1H, PPP1R13L, PRDM8, PROS1, PRR16, PRR36, PRRG1, PRUNE1, PTGER4, RAB30, RAB9B, RBM24, RBP7, RGPD8, RHOB, RNF144B, RPL13, RTN1, RTTN, S100A10, S100A2, S100A6, SAGE1, SAT1, SC5D, SDC2, SEMA3D, SEMA3E, SEMA4G, SEMA6A, SEMA6C, SERPINB7, SERPINB9, SERPINE1, SERTAD4, SGMS2, SH3BGRL, SHANK2, SHC1, SHCBP1, SHTN1, SLC17A5, SLC17A7, SLC27A6, SLC44A3, SLC46A3, SLC4A8, SLC9A9, SLC9D1, SMPDL3B, SNAPC1, SNCB, SNX16, SORL1, SOX4, SPATA2L, SPATA33, SPG7, SPIRE2, SRPRA, STAG2, STAM, STAU2, STK3, STX11, STYK1, SUN3, SVIL, SYNE1, SYT1, SYT16, TACSTD2, TAFA5, TBC1D2, TBC1D4, TCF25, TCHH, TENT5A, TESMIN, TFPI, THRB, TIPE3, TMCC3, TMED7-TICAM2, TMEM135, TMEM178B, TMEM40, TMEM64, TNFSF9, TNKS, TNS3, TP53INP1, TRAM1, TRIM59, TRPC4, TRPS1, TSPAN12, TSPAN18, TTC32, TUBB3, TUFT1, TWIST1, TXNDC16, UAP1, UCP2, ULK2, UTRN, VAV1, VPS13B, VPS13C, WHRN, WNT2B, WNT5B, WSB2, WSCD1, YPEL5, YY2, ZBTB10, ZBTB20, ZBTB7B, ZEB2, ZFHX2, ZFHX4, ZFP28, ZFP82, ZMYND11, ZNF260, ZNF268, ZNF276, ZNF283, ZNF365, ZNF383, ZNF420, ZNF426, ZNF467, ZNF514, ZNF519, ZNF527, ZNF540, ZNF546, ZNF566, ZNF583, ZNF616, ZNF699, ZNF704, ZNF717, ZNF841, ZNF846, ZNF850, ZNF875, ZSCAN18

Column: 44318_2025_600_MOESM4_ESM.xlsx-R661P_2_vs_Parental_DOWN-Gene_Symbol
Genes (639): AADAC, ABCC3, ABTB2, ACOT8, ACOX2, ACTA2, ACTMAP, ADAM19, ADAMTS12, ADAMTS7, ADGRL4, ADK, ADTRP, AGAP2, AGER, AHCYL1, AJAP1, AK1, ALDH1A3, ALDH2, ALDOC, ALOX12B, ALS2CL, AMH, ANAPC16, ANKRD37, ANKRD63, ANOS1, ANPEP, ANXA10, AP1G2, ARFRP1, ARG2, ARHGAP18, ARHGAP22, ARHGEF19, ARHGEF4, ARNT2, ARPC5L, ASB1, ASPHD2, ATXN7L2, B3GALT9, BACE1, BBLN, BBOF1, BCAS4, BCL2A1, BEND6, BICD1, BTBD2, C1QTNF1, C1R, C1RL, C20orf204, C2CD5, C2orf15, C2orf72, C2orf92, C3orf80, C5, C9orf43, CA12, CACNA1G, CACNG8, CAMK2N2, CAPRIN2, CARD6, CASP1, CBLB, CCDC106, CCDC78, CCN3, CCNB3, CD24, CD40, CD68, CDC42EP3, CDH23, CDH4, CDK9, CEBPB, CELSR2, CELSR3, CEMIP, CERCAM, CFAP251, CFAP69, CISH, CIZ1, CLEC2B, CLIC2, CNTRL, COL13A1, COL16A1, COL27A1, COL5A1, COL7A1, COQ4, CORO2B, CPED1, CPLANE2, CPNE1, CPS1, CPT1B, CRAT, CREM, CSF1, CSGALNACT1, CTH, CXCL1, CXCL8, CYB561D1, CYP1A1, CYP27B1, CYP4V2, DAB2IP, DAW1, DCLRE1B, DDIT4, DEF6, DENND1A, DEPTOR, DET1, DHRS2, DHRS3, DHX35, DIXDC1, DLGAP2, DLK2, DLX4, DMBT1, DMC1, DNAAF11, DNAAF3, DNER, DNM1, DOK3, DOLK, DOLPP1, DPM1, DPM2, DPYD, DPYSL2, DUSP1, DUSP10, DUSP2, DUSP4, EBF4, EEIG1, EFHC1, ELFN2, ELL2, EMP1, ENDOG, ENOX1, EPAS1, EPB41L1, EPGN, EPHA4, EPHB2, EPHB3, EPHB6, EPN1, EPS8L1, ERV3-1, ESM1, ETV6, EVA1C, EVI2A, EVI2B, EXT1, EYA2, F3, FAM120C, FAM131C, FAM167A, FAM20C, FAM43A, FAM78A, FAM86B1, FBXL14, FBXO32, FBXW2, FHOD3, FIZ1, FLI1, FLT3LG, FMN1, FMNL1, FNDC10, FNDC5, FOSB, FPGS, FRAT1, FREM2, FRMD4A, FST, FZD8, G0S2, GAPVD1, GARIN1A, GARNL3, GATA5, GCLM, GCNA, GCNT1, GGT7, GLE1, GLI2, GLRX, GLT8D2, GNAO1, GNAZ, GNB3, GNG11, GNG4, GOLGA1, GPR3, GPX1, GRAMD1B, GSTM4, GXYLT2, H2AC6, H2BC11, H4C16, HACL1, HAGHL, HDAC4, HENMT1, HEY2, HIF1A, HMX3, HOXA13, HOXA5, HOXC4, HSPA13, HSPBP1, HTR4, ID1, IER5L, IFI16, IFI44, IFT70A, IGF1R, IGFBP4, IGFBP6, IL11, IL1A, IL1B, IL24, IL6, INHBA, INKA2, INPP5J, INSYN1, INSYN2B, IRF6, IRS4, ISOC2, IVNS1ABP, JAG1, KATNAL2, KAZALD1, KCNAB3, KCNC1, KCNC3, KCNG1, KCNH3, KCNIP3, KCNJ14, KCNMA1, KCNN4, KCNQ2, KCTD12, KIAA0040, KIAA1217, KIAA1549L, KIAA1755, KIF26B, KIF9, KLF9, KLHL31, KLLN, KMT5C, KRT34, KRT7, KRT80, KYAT1, LAMB3, LDLRAD4, LFNG, LGALS3BP, LHFPL4, LHX1, LIF, LIMCH1, LIMD2, LIME1, LMX1B, LOC112694756, LOXL3, LRIG2, LRRC8A, LRRC8D, LRRIQ1, LRSAM1, LTBP2, LYPD6, LZTFL1, MACROH2A2, MAMDC4, MAMLD1, MAN1C1, MAP10, MAP2K6, MAP3K8, MAP7, MAPK13, MAPKAP1, MARCHF9, MARK1, MAST4, MATK, MCAM, MDGA1, MEGF9, MFSD2A, MGAT5B, MICAL2, MIGA2, MIMS2, MINAR1, MINDY4, MIPEP, MLPH, MNMIP1, MOCOS, MOCS3, MRM1, MROH6, MRPS16, MRRF, MSS51, MST1, MT-ND6, MTURN, MVB12B, MX1, MYOM2, MYT1, MZF1, NALF2, NAPRT, NAT14, NDUFA7, NDUFA8, NECAB3, NEK6, NEUROG2, NFATC2, NFE2L3, NIBAN2, NIPAL1, NKX3-1, NLRP1, NLRP11, NLRP3, NNMT, NOD1, NOL4L, NPAS2, NPEPL1, NPTX1, NQO1, NR6A1, NRARP, NRP1, NT5M, NUDT13, NUDT18, NUP188, NUTM2D, NUTM2E, ODF2, OPN3, OTUD7A, P2RY11, P4HA1, P4HTM, PABPC1L, PAK3, PANK1, PARP3, PCDH1, PCMTD2, PDCD1LG2, PDCL, PDE2A, PDE4D, PDE4DIP, PDK1, PDRG1, PDZD2, PFKFB4, PHF19, PID1, PIGW, PITPNC1, PITPNM3, PLEK2, PLEKHA8, PLPP3, PLXNB1, PLXNB3, PMS2, PNPLA3, POFUT4, PPARD, PPDPF, PPFIA4, PPIF, PPM1E, PPP1R12C, PPP1R3F, PPP6C, PPP6R1, PRAG1, PREX1, PRIMA1, PRKACB, PRKCH, PRR5L, PRRT1, PRRT2, PRXL2B, PSG1, PSG5, PSG9, PSMB7, PSMB9, PSMD5, PTGES2, PTPA, PTRH1, PYCR3, QARS1, RAB14, RABEPK, RABGAP1, RAD21L1, RALGPS1, RASD2, RASGRF1, RBM11, RBM18, RBM47, RC3H2, RDH13, REPS2, RIPK4, RND1, RNF157, RNF227, ROBO3, RPL28, RPL35, RPS24, RPS6KA2, RSPO4, RTN2, RUNX2, SAMD10, SAMD15, SCAI, SCN5A, SDK1, SEPSECS, SERINC2, SERPINB2, SET, SFT2D3, SGK1, SH3GLB2, SHANK1, SHC3, SHISA2, SHISAL1, SIRPB1, SLC12A8, SLC16A14, SLC16A6, SLC1A3, SLC25A25, SLC27A4, SLC2A1, SLC2A10, SLC33A2, SLC35H1, SLC3A2, SLC43A2, SLC43A3, SLC4A4, SLC7A2, SLC9A3, SLCO4A1, SLIT2, SNAI2, SNX21, SOX7, SOX9, SP140, SP5, SPAG4, SPATA13, SPATA2, SPOCD1, SPOUT1, SRCIN1, SRRM3, SS18L1, ST6GALNAC3, ST6GALNAC4, ST6GALNAC6, STAP2, STC1, STC2, STK4, STOX1, STRBP, STXBP1, STXBP6, SUSD2, SUSD4, SWI5, SYCP2, SYT3, SYT7, TAGLN, TBC1D13, TBX3, TCAF2, TCN2, TCTN1, TFAP2C, TFAP4, TFPI2, TGFBI, TGM2, THBD, THBS1, THEM6, THSD4, TIGD5, TLE3, TLE4, TMEM145, TMEM158, TMEM198, TMEM243, TMEM255B, TMEM8B, TMTC1, TNC, TNFRSF19, TNFRSF25, TNNT1, TNS2, TOMM34, TOR2A, TOX2, TPBGL, TPH1, TRAF1, TRIB2, TRIM2, TRIM9, TRNP1, TRPC3, TRUB2, TSPAN31, TSPAN7, TST, TTLL11, TXK, TXNIP, TYSND1, U2AF2, UBA7, UBAP1L, UBE2S, UCKL1, UFSP2, UNC5B, URM1, USP54, VASH1, VAX2, VGF, WDR54, WDR77, WDR90, WNK4, WNT5A, ZBTB12, ZBTB26, ZBTB34, ZBTB38, ZBTB43, ZBTB6, ZCCHC24, ZDHHC12, ZDHHC22, ZER1, ZMIZ1, ZMYND8, ZNF114, ZNF117, ZNF138, ZNF2, ZNF273, ZNF33B, ZNF487, ZNF513, ZNF524, ZNF579, ZNF580, ZNF581, ZNF589, ZNF596, ZNF69, ZNF703, ZNF747, ZNF783, ZNF79, ZNF862, ZNF865, ZSWIM5, ZWILCH

Column: 44318_2025_600_MOESM4_ESM.xlsx-R661P_1_and__2_Shared_DE_genes-Gene_Symbol
Genes (289): AADAC, AAMDC, ABCC3, ACOX2, ACTA2, ACVR1C, ADAMTS12, ADCY7, AJAP1, ALDH1A3, ALDH2, ALDOC, ANKRD20A1, ANKRD33B, ANKRD37, ANOS1, ANPEP, ANXA10, AP1M2, ARHGAP42, ARNT2, ATP8A1, ATRNL1, C1QTNF1, C2orf15, CACNA1H, CALD1, CALHM5, CAMK1D, CAMK2N2, CARD6, CASP1, CCDC78, CCDC92B, CCN3, CD24, CD68, CD70, CDC42EP3, CDH4, CDIP1, CEMIP, CFAP251, CLEC2B, CNKSR2, CNTLN, CNTN1, COL13A1, COL16A1, COL27A1, COLGALT2, CPQ, CSF1, CSF2RA, CSGALNACT1, CTHRC1, CXCL1, CXCL8, CYP1A1, CYP27B1, DDIT4, DEF6, DET1, DHRS2, DHRS3, DLGAP2, DLK2, DMBT1, DNER, DNM1, DST, DUSP16, ELFN2, ENAM, EPGN, EPHA6, ERBB3, ERBIN, ERCC6, ESPNL, EVI2B, F3, FAM110B, FAM20C, FAM50B, FBLN5, FBXO32, FGF5, FHOD3, FMN1, FN1, FNDC5, FOSB, FST, FZD8, G0S2, GEM, GJC1, GLI2, GLT8D2, GNG11, GPX1, GRIP1, HDAC9, HIF1A, HNF4G, HOXC4, HRK, IER5L, IFI44, IGFBP3, IGFBP6, IKZF2, IL11, IL18R1, IL1B, IL1R1, IL24, IL6, INHBA, IRF6, JAG1, JAM2, KCNB1, KCNMA1, KCNN4, KIAA1217, KIF26B, KLF5, KRT80, KYAT1, LAMB3, LAMP3, LRRC2, LRRC4C, LRRK1, LTBP2, MAMLD1, MAN1A1, MAP10, MAP2K6, MAP7, MARCHF1, MATK, MATN2, MFGE8, MICAL2, MLPH, MMP16, MNMIP1, MOCOS, MROH6, MYRIP, NAPRT, NEK10, NELL2, NEUROG2, NEXMIF, NFATC2, NFIB, NIBAN2, NMT2, NPAS2, NPEPL1, NPTX1, NQO1, NRARP, NRP1, NTN4, NXN, OPTN, OXTR, PAG1, PAK3, PCDHGA7, PDCD1LG2, PDE4D, PID1, PITPNC1, PITPNM3, PLCB1, PLCD1, PLEK2, PLEKHB1, PLPP3, PLXNB3, PPARG, PPFIA4, PRAG1, PRIMA1, PROS1, PRR36, PRRT2, PSG5, PSMB9, PSMD5, PTGER4, RASGRF1, RNF144B, RPS6KA2, RTN1, RUNX2, SDC2, SEMA3E, SEMA6A, SERINC2, SERPINB7, SERPINB9, SHANK2, SHC3, SHISA2, SHISAL1, SIRPB1, SLC1A3, SLC27A6, SLC2A1, SLC33A2, SLC4A4, SNAI2, SORL1, SOX9, SP140, SPOCD1, SRCIN1, STAM, STC1, STC2, STX11, SUN3, SYT3, TBX3, TFAP2C, THBD, THBS1, THRB, THSD4, TLE3, TMEM158, TMEM178B, TMEM255B, TMTC1, TNC, TNFRSF25, TNKS, TP53INP1, TRIB2, TRPC3, TRPC4, TSPAN12, TSPAN18, TSPAN31, TSPAN7, TST, TXK, TXNDC16, TXNIP, TYSND1, UBA7, ULK2, VPS13B, WDR90, WNT2B, WNT5A, WNT5B, WSCD1, ZBTB10, ZBTB20, ZFHX2, ZFHX4, ZFP82, ZMYND11, ZNF2, ZNF260, ZNF268, ZNF283, ZNF426, ZNF514, ZNF519, ZNF527, ZNF546, ZNF566, ZNF583, ZNF616, ZNF699, ZNF703, ZNF704, ZNF717, ZNF841, ZNF850
